Paper: PMC4065264 (part 4 of 4)
Source: Rummagene, which extracts columns of genes from supplementary tables. Genes are given as human symbols even where the study used another organism, and not in the table's order.

Column: supp_g3.113.009936_TableS8.xlsx-CHAT_hubs-name
Caption: Supporting Information
Genes (754): MXD1, MSH2, TLR2, TARS1, RCN1, RAP1GAP, TIAM1, LIMA1, MCM10, CTPS1, HCK, CSF2RB, PTX3, TRAF3, PLK3, LNX2, NLK, CKS2, CENPH, TNFSF14, RUNX3, IDH1, APRT, BRCA1, THRA, MAP3K8, BLNK, KCTD12, CENPO, IFIH1, TNFAIP3, MRAS, WARS1, SERPINE1, STAU1, ABI1, IRS2, GTF2B, PSTPIP1, NASP, VMA21, OSGEP, SORBS3, SNTA1, TAB2, ETS2, CDC20, DVL2, ACVR2B, RBL1, PML, FHOD1, RIPK3, CLU, NUF2, PLAU, BATF, ZC3H12A, FUS, BATF3, NUMBL, BCR, TOP2A, HADHB, RBBP6, DNM1, ICAM1, S100B, CD44, LMNB1, MYO6, PARK7, PRKAA1, MED30, RAD50, HSPA6, RPA1, SPRY1, FANCC, PARD6G, BCAR1, ATP5PF, NOD1, PLCG2, ATXN7, DDX17, DDX39B, BRCA2, MSH6, ALAS1, NDUFV1, TRIM35, ARID4A, TUBA1B, SMAD7, NFKBIE, FOXO1, XAF1, SKIL, EEF1A2, RPAP1, FLT1, PARD3, XRN2, MTA3, PPARD, SMC4, IL2RA, RASSF1, PELI1, IFIT5, MCM5, MBIP, STN1, SAT1, CARS1, PCBD1, PKP4, SOCS3, INSR, AFDN, CSF3R, FLOT2, TPM4, STAT4, MBP, TUBB3, RAD51, CBLB, PPARA, DDX39A, TNIP2, BIRC3, FCER2, CNOT7, NOTCH1, NOD2, LCP2, ACVR1B, ZFP36, DMD, MYCBP2, PTPN1, TACC3, HDAC4, UNC119, ADAR, ARHGEF2, DAXX, PIK3CG, PLAUR, PTPN6, TNFSF10, CSE1L, AURKB, MAP2, FYN, MED12, CDKN2AIP, CENPE, JUNB, RAF1, PIAS2, RAB8B, ANK3, NABP2, MMS22L, WDHD1, SF3B1, TMEM62, ASXL1, KPNA1, GRB2, IL2RG, MED15, SKAP1, BCL2L11, PRKCA, CALCOCO2, SHMT2, EFHD2, ZC3H13, RAC1, TNIK, TSR1, SUV39H1, TK1, SPP1, BID, MX1, PPARG, PNKP, ITGAV, IL4R, SLAMF1, UBE2T, RORA, LAMB2, TFAP4, EHD1, MAFB, IL1RAP, PRKCQ, STAT3, NFKBIA, PRAM1, UBASH3B, CENPU, HIF1A, SGO1, PFN2, TNFRSF11A, GABARAPL1, CD14, CAMK1D, PTPN2, TRIM8, RASGRP3, PPP1R15A, TEC, DFFA, ARHGEF11, PRKAB1, CTTN, FNBP1, FANCD2, DBN1, CD36, HDAC9, ELF3, PTMS, IL15, THRB, PSMB9, AFF4, SOCS1, MVD, CALM1, SFN, IFNAR1, PAICS, NLRX1, ATF3, TRAF1, IFNAR2, SPI1, MAFK, PQBP1, IL7R, TUBA1A, LRSAM1, VPS37A, PRDM1, RIPK2, TBCD, ELF1, SKAP2, TRAF5, H1-2, PRNP, TAGLN2, GCLM, CCL8, SLC1A5, MAGED1, FKBP3, HDAC11, RBPJ, MEF2D, ACTA2, NFE2, PAK6, LAT, TAL1, DICER1, DBT, TUBB, FOSB, CDKN1A, HIVEP1, RECQL5, MCM6, CD72, CCNB2, TIRAP, SDC1, PHF1, CASP7, RTN4, CCND2, EZH2, TNIP1, GOLGB1, MOB1A, MEF2A, TSC22D3, BIRC2, NDEL1, DDR1, XRCC1, CIB1, SOD2, NOS2, STAT6, WRN, INPP5K, HMMR, TXNIP, MAP2K3, TUBGCP4, CCL5, AURKA, PRKCB, PIK3R2, TOP1, FMNL1, CAPN2, H1-10, UBE2D4, PRDX2, TUBA4A, EP300, KLF5, RASSF5, PALB2, CREBBP, MRPL3, RICTOR, MCM3, USP42, BCL3, NUDT3, CDK5, PHC2, S100A8, HLTF, SMC2, DZIP3, FMR1, ANKRD28, QKI, KYNU, F3, SDC3, CCNT1, SDCBP, CD40, MARK3, WAS, MIF, CYLD, STAT5B, CCR5, CCL20, RARA, SRC, APP, PSEN1, KPNA2, ZYX, NFKB2, RNF166, NIPSNAP2, CFLAR, HIPK2, DAB2, TGM2, ABCA1, TRAF2, LATS1, STK3, GNB5, H2BC21, PLEKHF2, SEC24D, RGS14, ARRB2, TMPO, PDLIM7, HCLS1, AGO1, ARF6, NEK6, LTBR, NUCB2, HSPA5, NFKBIB, A2M, GNS, POLA1, MAFG, S100A9, CDC25C, DSTN, MAPK6, E2F2, ACOT13, LAT2, ELN, STAT2, TIPRL, RIPK1, RYBP, NFAT5, FXR2, RALBP1, ITGB5, SRSF5, VCAN, OXCT1, NCOR2, IRF1, ATP1A1, TRIP13, KDM5A, WWP1, MOV10, MRPL19, ANKFY1, ASF1B, ACTB, TNF, CRKL, NR1H2, GSTP1, PCLAF, SNAP29, FYB1, IKBKE, MMP14, ATXN1, ASS1, ULK2, HERC1, CDK1, SP110, UBE2L6, ETV6, TTF2, DDAH2, DDX5, TPX2, MECP2, MKI67, TNFRSF1B, TRIM21, MKNK1, KAT6A, RXRA, PRKCE, UBE2C, TUBB4A, SDHB, GADD45G, POU2F2, CREB1, DHX58, PTPRK, ITGA2B, KLF4, BCL2A1, ERBIN, SLC25A4, PRIM1, IL23A, RELA, PDLIM5, PHGDH, GMNN, ALOX5, PLCG1, MAX, RNF144B, IPO11, USP36, MARK2, PARP1, DYSF, SORD, DNM2, INPP5D, CDT1, BUB1B, SIRT1, TARBP2, TNFRSF8, SPTBN1, PXN, WWOX, HMGCS1, RAD18, VDR, PDHB, HEXIM1, RBFOX2, SRP14, CREM, BRAF, LGALS1, RAPGEF1, SRRM2, MYO1D, FOSL2, ISG15, NSD2, HES1, SERPINH1, TNFAIP2, JAK2, GMPS, HMGB2, PRKCD, JUN, TUFM, BAG2, IRAK2, NDC80, GDA, PPP4C, KIF11, RFC4, USHBP1, CA9, VAV1, ECHS1, IL6, TRIM25, FOS, CCDC88A, PGD, PSMB5, JAK1, PIAS1, FAS, OTUD4, NCKIPSD, BIRC5, GRK2, XRCC5, HIC1, HIRA, TNFRSF1A, MAP4K4, UBQLN4, IRF2, GSR, PTK2B, CDKN1B, MYD88, CBX2, SP3, MED14, RFC2, ETFA, BTG1, TCF7L2, ECT2, TUBB2A, HSD17B4, LIG4, IL2RB, SMARCAD1, WDR77, NLRP3, SERTAD1, ASAP2, CCNA2, DDX3X, HADHA, HERPUD1, KLF6, RUNX2, NCAPG, PTPRJ, REL, RAC2, NFIX, CXCR4, EGR1, ARFIP2, CKS1B, PIM1, PABPC4, SMURF1, DKC1, BRF2, PIAS3, CCNE1, RABAC1, NDUFS2, SNAI1, CLIP1, RFC3, NDUFS1, CIAO1, KTN1, AKAP6, MDM2, SNAPIN, LRRK2, NHERF1, SKI, GTF2I, ALDH7A1, CREB3L3, RPA3, PRC1, PLS3, MRPL11, ARL6IP5, MCM2, GOT2, MAPKAPK2, TAF5L, TYMS, MED13, ZNF408, ATG16L1, BCL6, SCMH1, PELP1, ETV1, RTRAF, PPP2R5D, RACGAP1, MRPL39, ATF4, USP14, IDE, CD74, PBX2, GSTK1, TNPO1, HLA-DRA, POLB, NMI, AGER, ABCD3, SPG21, APEH, SREBF2, SH3BP2, USP15, MALT1, EDN1, IRAK1, UBR1, LGALS3, STAT5A, WDR4, DNAAF5, BCAR3, TLE1, PARP11, NR4A1, FGR, RELB, H1-0, PRDX3, FSCN1, OPTN, IK, TANK, PTPRC, STK4, CDC23, RRM1, SRF, GSN, BHLHE40, TTR, ATXN10, PDE4DIP, ZBTB17, RIGI, CDC25B, ATXN7L3, IRAK3, RARG, CCNB1, AFF1, PEBP1, MRPL9, PGM1, BAIAP2, LDLR, FH, CD82, KAT2B, IL1R1, EIF2AK2, CKAP5, UBR4, TUBB2B, NUP98, TRIM2, TYK2, PLEC, DAZAP2, MAP1B, TUBB6, LYN, IRS1, SMC1A, KSR1, MAP3K5, FANCA, NFIL3, TUBG1, PCGF5, JAK3, POLR2A, KAT8, NCDN, IRF7, UBE2B, PFAS, PRDX1, IKBKB, EPS8, CUL4A, DDIT3, RGS2, ITGA6, COP1, CD81, CHERP, CPSF7, MDH2, BACH2, ATP13A2, TONSL, RPS9, UQCRC2, SAFB2, FANCI, RALGDS, BATF2, STAR, IRF9, CDK2AP1, BACH1, SENP3, NFKB1, RBCK1, VASP, IFIT3, PLD2, CDC6, MAP4K1, SELPLG, APOE, AIFM1, RFWD3

Column: supp_g3.113.009936_TableS1.xls-manually_generated_pathways-RT²_Profiler_PCR_Array_Human_Inflammasomes_PAHS-097A_Inflammasome
Caption: Supporting Information
Genes (81): MEFV, HSP90AB1, RELA, CCL2, NLRP4, TNFSF4, CTSB, NLRP9, IL12B, TRAF6, TXNIP, NFKBIB, BCL2, IL12A, CARD18, BIRC2, PYCARD, HSP90B1, NLRP3, NLRP1, IFNG, CXCL2, CXCL1, PEA15, CASP1, PSTPIP1, BIRC3, NFKBIA, MAPK11, NLRP5, CD40LG, IRF1, FADD, CARD6, PYDC1, IL6, IKBKG, MOK, IL1B, NLRP6, HSP90AA1, IL18, CASP4, RIPK2, MAP3K7, NLRP12, CHUK, MAPK8, BCL2L1, IKBKB, CASP8, PANX1, CFLAR, TIRAP, NLRC5, SUGT1, AIM2, XIAP, TNFSF11, TAB2, TAB1, NFKB1, MAPK3, NLRX1, P2RX7, MAPK13, MAPK12, NOD2, PTGS2, MAPK9, IL33, IRF2, CASP5, MYD88, TNFSF14, CCL7, NLRC4, MAPK1, IFNB1, CIITA, NAIP

Column: supp_g3.113.009936_TableS1.xls-manually_generated_pathways-RT²_Profiler_PCR_Array_Human_Interferon_and_Receptors_PAHS-064A_Interferon
Caption: Supporting Information
Genes (82): IFRD1, IFNA1, IFIH1, IFI44, PSME1, IL12B, IFNA6, IFI35, IL5RA, IRF8, IL31RA, IFNGR2, CNTFR, IFNA4, IFNA14, IL11RA, CSF3R, IL22RA2, IL10RA, IRF1, IFNW1, CSF2RA, IFITM2, IL20RA, TTN, IL3RA, IFIT3, IFNB1, CXCL10, IFNK, IRF4, IL21R, IFI27, IFNA8, IL15, MX1, IFI16, IFITM1, IRGM, IFNA21, PYHIN1, IL6R, IFNA2, IL9R, IRF2BP2, CRLF2, IL7R, IL20RB, IL4R, IFNL1, LEPR, IRF7, IRF6, MPL, ADAR, IFNAR2, IFNGR1, IFI6, IFI44L, IL2RG, ISG15, EBI3, IL2RB, IFI30, SP110, IL13RA1, IRF2, IFRD2, IFIT2, IRF3, IRF2BP1, IL10RB, IFIT1B, IFNAR1, IFNG, IL6, IRF5, IFIT1, F3, IFNE, IFNA5, OAS1
